Source: Rummagene, which extracts columns of genes from supplementary tables. Genes are given as human symbols even where the study used another organism, and not in the table's order.

Genes (16): HDLBP, C1QL4, RAB14, AS3MT, ZNF652, MICA, C14orf39, NOTCH4, EFHD1, SYNJ2BP, HLA-DQA2, PSMB7, HLA-DRB1, SV2A, NT5C2, HLA-C
Column: v1.xml-Table_1-Gene

Paper: PMC8595764
